Paper: PMC8026495
Gene lists read by software from the paper's tables and supplementary files (Rummagene). Names were converted to human gene symbols, whatever the organism studied; row order is not kept.

Column: v1.xml-Table_2-Gene
Genes (38): ALOX12, CCL20, CD14, CD1A, CD1C, CD274, CD68, CDH1, CXCL10, CXCL2, CXCL3, CXCL5, CXCL8, CXCL9, FCGR3A, FLG, IFIT1, IFNB1, IL1A, ITGAM, KRT1, KRT10, KRT14, KRT15, KRT16, KRT17, KRT6A, LCE5A, MMP13, MX1, PTGS2, RSAD2, S100A8, S100A9, SCD, SDC4, THBD, TSLP
